Paper: PMC11835058
Gene lists read by software from the paper's tables and supplementary files (Rummagene). Names were converted to human gene symbols, whatever the organism studied; row order is not kept.

Column: medi-104-e41430.nxml-Table_1-Gene_Name
Genes (6): DRAM1, CCL2, CAMKK2, CCR2, FAS, CASP1

Column: medi-104-e41430.nxml-Table_1-Gene_name
Genes (6): NAMPT, PRKCD, SH3GLB1, TNFSF10, TUSC1, RGS19
